Paper: PMC11039727
Source: Rummagene, which extracts columns of genes from supplementary tables. Genes are given as human symbols even where the study used another organism, and not in the table's order.

Column: 41598_2024_60031_MOESM1_ESM.xlsx-Table_1-Gene_names
Genes (51): BMP2K PRKACG EPHA2 PRKCA EIF2AK2 MAPK8 PRKACB CDK9 PRKG1 EGFR MAPK1 EPHA4 MAP3K2 MAP4K5 AURKB GAK STK4 STK11 MAP3K3 FYN DYRK1A JAK1 CDK6 CDC42BPB TGFBR1 RIPK2 CILK1 IGF1R FGFR1 PTK2B EPHA7 NEK9 CAMKK2 AURKA STK32C RPS6KA1 BMPR1B MAP2K3 PRKACA STK3 MAP2K1 PKN3 CDK7 CHEK2 FER EPHB3 ERN1 MARK2 EPHB1 SIK2 YES1
